Paper: PMC12487477
Source: Rummagene, which extracts columns of genes from supplementary tables. Genes are given as human symbols even where the study used another organism, and not in the table's order.

Column: 12916_2025_Article_4357.nxml-Table_2-RefGene
Genes (13): PRRX1, ATP6V0D2, FCHO1, MLANA, PTK2, MYO16, DAB2IP, NPFFR2, BLACAT1, TMEM229A, SLC13A3, TBX10, C1orf21
